Paper: PMC12805499
Gene lists read by software from the paper's tables and supplementary files (Rummagene). Names were converted to human gene symbols, whatever the organism studied; row order is not kept.

Column: SC-017-D5SC07068F-s001.pdf-2-Unnamed_0
Genes (10): ATP5PF F10 F11 F12 F2 F3 F5 F7 F8 F9
